Paper: PMC7567116 (part 2 of 2)
Gene lists read by software from the paper's tables and supplementary files (Rummagene). Names were converted to human gene symbols, whatever the organism studied; row order is not kept.

Column: 42003_2020_1302_MOESM6_ESM.xlsx-Module_genes_-_Proteome_data-Unnamed_4
Caption: We have used 11**4**  Supplementary Data 4
Genes (128): A2M ACAA1 ACAA2 ACADM ACAT1 ACO2 ACTA2 ACTN2 AFG3L2 AHSG AIFM1 AIMP1 AK2 AKR1B1 ALB ALDOA ALDOC ANP32A ANXA2 ATP5F1A ATP5F1B ATP5F1D ATP5PD ATP5PO CALR CALU CAP1 CFL1 CKB CKMT2 COL4A1 COL4A2 COPB2 COPG1 COX4I1 COX5B COX6B1 COX6C COX7A2 CS CTSB DARS1 DDX39B DES DLAT DLST DSP EEF1B2 EEF1D EIF4A1 EIF5A2 ENO1 ENO2 ETFB EZR F2 FH FLNC GLO1 GOT1 GSR HADHA HADHB HBA1 HNRNPDL HNRNPH2 HSPA9 HSPE1 IDH2 IDH3A IMMT JUP KRT7 LDHA LGALS1 LGALS3BP LMNB1 LMNB2 LRPPRC MSN MYBPC3 MYH7 MYL6 MYOM1 MYOZ2 NDUFS8 NDUFV1 NES NID1 NID2 NPEPPS OXCT1 P4HB PABPC4 PCBP1 PDHA1 PDHB PDIA4 PDIA6 PDLIM1 PEBP1 PGM1 PHB1 PHB2 PPIB PRKCSH RPL32 SCP2 SDHA SOD1 SORBS2 SPTAN1 STMN1 SUCLA2 SUCLG1 TKT TNNC1 TNNI1 TNNT2 TPI1 TPM1 TTN TUFM UQCRC2 UQCRFS1 VCL VDAC1 VDAC2

Column: 42003_2020_1302_MOESM6_ESM.xlsx-Module_genes_-_Proteome_data-Unnamed_5
Caption: We have used 11**4**  Supplementary Data 4
Genes (114): A2M ACAA1 ACAA2 ACADM ACAT1 ACO2 ACTA2 ACTN2 AFG3L2 AHSG AIFM1 AIMP1 AK2 AKR1B1 ALB ALDOA ALDOC ANP32A ANXA2 ANXA7 ATP5F1B ATP5F1D ATP5PD ATP5PO CALR CALU CAP1 CFL1 CKB CKMT2 COX4I1 COX5B COX6C CS CSRP3 CTSB DARS1 DDX39B DLAT DLST EEF1B2 EEF1D ENO2 ETFB F2 FABP3 FABP5 FH FKBP1A GBE1 GOT1 GSR HADHA HADHB HBA1 HNRNPA2B1 HNRNPH2 HSPA9 HSPE1 IDH2 IDH3A KRT7 LAMA5 LAMC1 LDHA LGALS1 LGALS3BP MYH7 NAP1L1 NAP1L4 NEBL NES NID1 NID2 NPEPPS OXCT1 P4HB PABPC4 PARK7 PCBP1 PDHA1 PDHB PDIA4 PDIA6 PDLIM1 PEBP1 PGD PGM1 PHB1 PHB2 PPIB PRDX2 PRDX3 PRKCSH PYGB SCP2 SDHA SLC25A3 SOD1 SORBS2 SSBP1 STMN1 SUCLA2 SUCLG1 TNNC1 TNNI1 TNNT2 TPI1 TPM1 TTN TUBB3 TUFM UQCRC2 VCL

Column: 42003_2020_1302_MOESM6_ESM.xlsx-Module_genes_-_Proteome_data-Unnamed_6
Caption: We have used 11**4**  Supplementary Data 4
Genes (101): ACAT1 ACTN1 ACTN2 ACTN4 AFG3L2 AHNAK AK1 AK2 ALDOC ARF4 ARHGDIA ATP5F1A ATP6V0D1 C1QBP CHMP4B CKB CKM CKMT2 COX5A COX6B1 CTNNB1 CTNND1 DCTN2 DDOST ETFA EZR FBLN1 FLOT2 G6PD GBE1 GDI1 GPI GSTO1 HADH HSP90B1 HSPE1 IDH1 IDH2 ILK IMMT IMPA1 IVD LAMA4 LAMA5 LAMC1 LGALS1 LGALS3BP MDH1 MRPL24 NANS NCAM1 NDUFA9 NDUFS8 NDUFV1 NDUFV2 NID1 NID2 PDHB PDK1 PFKM PGD PGK1 PGM1 PPIB PRDX2 PRMT1 PSAP PSMB5 PSMC2 PSMC4 PSMC5 PSMD3 PSMD4 PSMD6 PSME1 PSME2 RDX RPL14 RPL17 RPL18 RPL24 RPS12 RPS20 RPS23 RPS27A RPS28 RPS9 SDHB SEC22B SHMT2 SPTB SUCLA2 SVIL TMED9 TNNT2 TPM1 TXN TXNRD1 UCHL1 UGDH UQCRH

Column: 42003_2020_1302_MOESM6_ESM.xlsx-Module_genes_-_Proteome_data-Unnamed_7
Caption: We have used 11**4**  Supplementary Data 4
Genes (98): ACAT1 ACLY ACTN1 ACTN2 AFG3L2 AK1 AK2 ALDOC APEX1 ARF4 ARHGDIA ATP6V0D1 C1QBP CCT4 CHMP4B CKB CKM CKMT2 COX5A COX6B1 DDOST EEF1A2 EEF1D ETFA EZR FBLN1 FBN2 G6PD GBE1 GDI1 GPI GSTO1 HADH HMGB2 HNRNPC HNRNPR HSP90B1 HSPE1 HYOU1 IDH1 IDH2 ILK IMPA1 IVD LAMA5 LAMC1 LDHA LGALS1 LGALS3BP MDH1 MRPL12 NANS NCAM1 NDUFA9 NDUFS8 NDUFV1 NDUFV2 NID1 NID2 PDHB PFKM PGD PGK1 PGM1 PPIA PPIB PPP1R12A PRDX2 PSAP PSMC2 PSME1 PSME2 PTMA RANBP1 RDX RPL14 RPL17 RPL18 RPL24 RPL8 RPN1 RPS12 RPS23 RPS27A RPS28 SDHB SHMT2 SUCLA2 TMED9 TNNT2 TPM1 TUBB2A TXN TXNRD1 UCHL1 UGDH UQCRH XRCC5

Column: 42003_2020_1302_MOESM6_ESM.xlsx-Module_genes_-_Transcriptome_da-Genes_identified_with_network_propagation_with_transcriptome_data
Caption: We have used 11**4**  Supplementary Data 4
Genes (82): ACTB AGT ALB APOD BDKRB2 CCL3 CCL5 CCL7 CCL8 CD36 CD93 CDH5 CFB CNN1 COL1A1 COL1A2 COL5A1 CTNNA3 CXCL10 CXCL2 CXCL6 DCN DES DPP4 ENO3 F13A1 FHL1 FLNA FN1 FSTL1 HBA1 HJV HLA-DPA1 HLA-DRA IGF1 IL1A IL1B IL32 LRPAP1 MMP14 MMP3 MSN MYH6 MYH7 MYL2 MYPN PAPPA PCSK1 PF4 PLAT PPIB PROS1 PTGDS RPL19 RPL8 RPS19 RPS8 SELE SERPINB2 SERPINE1 SFRP2 SGCD SGCG SPARC TGFBI THBS1 TLR3 TMSB4X TNF TNFRSF1B TNFSF10 TNNC1 TNNI1 TPM3 TTN TUBA1C TUBB6 TXNIP TYRP1 VCAN VWF ZBTB16

Column: 42003_2020_1302_MOESM6_ESM.xlsx-Module_genes_-_Transcriptome_da-Unnamed_1
Caption: We have used 11**4**  Supplementary Data 4
Genes (82): ACAA2 ACTB AGT ALB BDKRB2 CCL3 CCL5 CCL7 CCL8 CD36 CD93 CDH5 CFB CNN1 COL1A1 COL1A2 COL5A1 CXCL10 CXCL2 CXCL6 DCN DES DPP4 ENO3 ERFE F13A1 FLNA FN1 FSTL1 HBA1 HJV HLA-DPA1 HLA-DRA IGF1 IL1A IL1B IL32 LRPAP1 MMP14 MMP3 MSN MYH6 MYH7 MYL2 MYPN OGN PAPPA PCSK1 PECAM1 PF4 PLAT PPIB PRKAR2B PROS1 RPL19 RPL8 RPS19 RPS8 RYR2 SELE SERPINB2 SERPINE1 SFRP2 SGCD SGCG SPARC TGFBI THBS1 TLR3 TMSB4X TNF TNFRSF1B TNFSF10 TNNC1 TNNI1 TPM3 TTN TUBA1C TUBB6 TYRP1 VCAN VWF

Column: 42003_2020_1302_MOESM6_ESM.xlsx-Module_genes_-_Transcriptome_da-Unnamed_2
Caption: We have used 11**4**  Supplementary Data 4
Genes (90): ACTA1 ACTA2 ACTG1 AKR1B1 ALDOA APOD BPNT2 CCL2 CCL3 CCL5 CCL7 CCL8 CD36 CNN1 COL1A1 COL1A2 COL3A1 COL4A1 COL5A1 CTSB CXCL1 CXCL10 CXCL6 CXCL8 DCN EEF2 ENO1 ENO3 FBN1 FN1 FSTL1 GAPDH GPC1 GPX4 HLA-DPA1 HLA-DRA IGF1 ITM2B LRPAP1 MFAP5 MMP3 MYH11 MYH6 MYH7 MYL7 NPPB OGN PF4 PGK1 PPP2R1A PRDX2 PRELP PRKAA1 PTGDS PTPA ROBO1 RPL15 RPL19 RPL35 RPL3L RPL8 RPS17 RPS19 RPS8 S100A6 SEC31A SELE SFRP4 SLC27A6 SLIT2 SPARC TGFBI THBS1 TIMP1 TLR3 TMSB4X TNF TNFRSF1B TNFSF10 TNNC1 TNNI1 TNNI3 TPM1 TPM2 TPM3 TTN VCAN VIP VWF WDR1

Column: 42003_2020_1302_MOESM6_ESM.xlsx-Module_genes_-_Transcriptome_da-Unnamed_3
Caption: We have used 11**4**  Supplementary Data 4
Genes (89): ACTA1 ACTA2 ACTB ACTG1 AKR1B1 ALDOA APOD BPNT2 CCL2 CCL3 CCL5 CCL7 CCL8 CD36 CNN1 COL1A1 COL1A2 COL3A1 COL4A1 COL5A1 CTSB CXCL1 CXCL10 CXCL6 CXCL8 DCN EEF2 ENO1 ENO3 FBN1 FN1 FSTL1 GAPDH GPC1 GPX4 HLA-DPA1 HLA-DRA IGF1 ITM2B LRPAP1 MFAP5 MMP3 MYH11 MYH6 MYH7 MYL7 OGN PF4 PGK1 PPP2R1A PRDX2 PRELP PRKAA1 PTGDS PTPA ROBO1 RPL15 RPL19 RPL35 RPL3L RPL8 RPS17 RPS19 RPS8 S100A6 SEC31A SELE SFRP4 SLC27A6 SLIT2 SPARC TGFBI THBS1 TIMP1 TLR3 TMSB4X TNF TNFRSF1B TNFSF10 TNNC1 TNNI1 TNNI3 TPM1 TPM2 TPM3 TTN VCAN VWF WDR1

Column: 42003_2020_1302_MOESM6_ESM.xlsx-Module_genes_-_Transcriptome_da-Unnamed_4
Caption: We have used 11**4**  Supplementary Data 4
Genes (105): A2M ACTA2 ACTC1 ACTG1 ALB APOB APOD ATP1A1 ATP2B4 C3 C4A C4B CANX CASQ2 CCL2 CCL3 CCL5 CCL7 CCL8 CD36 CFB CFL1 CHST15 CNN1 COL1A1 COL1A2 COL3A1 COL5A1 COX6B1 COX6C CTSB CXCL1 CXCL10 CXCL6 DCN DPYSL3 DSTN EEF2 F13A1 FBN2 FN1 HBA1 HK1 IARS2 IGF1 IGF2 IGFBP7 IL1A IL1B LGALS3BP LRPAP1 LTBP1 MFAP5 MMP1 MMP10 MMP3 MPV17 MYBPC3 MYH6 MYH7 MYL2 MYL7 NDUFA10 NDUFS6 PEBP1 PF4 PPIB PRELP PTGDS RPL19 RPL3 RPL8 RPLP1 RPN1 RPS12 RPS19 RTN4 SEC23A SEC31A SERPINE1 SERPINH1 SLC25A3 SPARC SYNE1 TAC1 TGFBI THBS1 TIMP1 TMSB4X TNC TNNC1 TNNI1 TNNT2 TPM1 TPM2 TPM3 TRIM63 TUBA1A TUBA1C TUBB6 TUFM UBE2C UQCRFS1 VCAN VWF

Column: 42003_2020_1302_MOESM6_ESM.xlsx-Module_genes_-_Transcriptome_da-Unnamed_5
Caption: We have used 11**4**  Supplementary Data 4
Genes (125): A2M ACTA2 ACTC1 ALB ALDOC APOB ATP1A1 ATP2B4 C3 C4A C4B CANX CASQ2 CCL2 CCL5 CCL7 CCL8 CD36 CD93 CFB CHST15 CNN1 COL1A1 COL1A2 COL3A1 COL5A1 COX6B1 COX6C CTSB CXCL1 CXCL10 CXCL6 DCN DMD DPYSL3 DSTN DTNA ENO3 F13A1 FBN2 FHL2 FN1 HBA1 HIF1A HK1 HLA-B HSPA9 IARS2 IGF1 IGF2 IGFBP7 IL1A IL1B LDB3 LGALS3BP LRPAP1 LTBP1 MFAP5 MMP1 MMP10 MMP3 MPV17 MSN MYBPC3 MYH6 MYH7 MYL2 MYL7 MYOM1 MYOM2 NDUFA10 NDUFS6 PDLIM5 PEBP1 PF4 PGK1 PPIB PRELP PTGDS RPL3 RPL8 RPLP1 RPN1 RPS12 RPS19 RPS24 RTN3 RTN4 RYR2 SCN5A SEC23A SEC31A SERPINE1 SGCD SGCG SLC25A3 SLC25A4 SLC25A5 SNTA1 SPARC SYNE1 TCAP TGFBI THBS1 TIMP1 TMSB4X TNC TNNC1 TNNI1 TNNT2 TPM1 TPM2 TPM3 TRIM63 TTN TUBA1A TUBA1C TUBB6 TUFM UBE2C UQCRFS1 USP28 VCAN VWF XBP1

Column: 42003_2020_1302_MOESM6_ESM.xlsx-Module_genes_-_Transcriptome_da-Unnamed_6
Caption: We have used 11**4**  Supplementary Data 4
Genes (67): ACTA2 BFSP2 BNIP3L CCL2 CCL21 CCN2 COL2A1 COL4A2 CTSB CXCL12 CXCL13 DCN DMRT3 DSP DYNC1H1 EWSR1 FBN1 FBN2 FN1 FOXD4L6 HGF HK1 IGFBP4 IGFBP5 ITGA2B IVL KLK6 KRT81 LAMA4 LTBP1 MYH6 NID2 NPM1 NUMA1 OBSL1 PDYN PRKAA1 PRSS2 PSME3IP1 RACK1 RASSF5 RPL26 RPLP0 RPLP2 S100A10 S100A8 SAA1 SCMH1 SCUBE3 SEMG2 SERPINE2 SERPINF1 SLPI TGFB3 TGFBI TLE5 TMSB4X TNC TPM1 TPM3 TPT1 TRAF1 TUBA1A TUBA1B TUBA1C VIM XRCC5

Column: 42003_2020_1302_MOESM6_ESM.xlsx-Module_genes_-_Transcriptome_da-Unnamed_7
Caption: We have used 11**4**  Supplementary Data 4
Genes (68): A2M ACTA2 B2M C4A CCL2 CCL21 COL4A2 CTSB CXCL12 CXCL13 DCN DMRT3 DSP DYNC1H1 EWSR1 FBN1 FBN2 FN1 FOXD4L6 FREM2 HGF HK1 HLA-B IGF2 IGFBP4 IGFBP5 ITGA2B IVL KLK6 LAMA4 LEP LTBP1 MID1 MYH6 MYL7 NID2 NUMA1 OBSL1 PDYN PRKAA1 PRSS2 PSME3IP1 PVR RASSF5 S100A10 S100A8 SAA1 SCMH1 SCUBE3 SEMG2 SERPINE2 SERPINF1 SLPI SPINK1 TGFBI TLE5 TMSB4X TNC TNNI1 TPM1 TPM3 TPT1 TRAF1 TUBA1A TUBA1B TUBA1C VIM XRCC5

Column: 42003_2020_1302_MOESM6_ESM.xlsx-Module_genes_-_Integrated_data-Genes_identified_with_network_propagation_with_combined_proteome_and_transcriptome_data
Caption: We have used 11**4**  Supplementary Data 4
Genes (202): A2M ACTR3 AFG3L2 AHSG AKR1B1 ALB ALDH18A1 ALDH2 ALDH6A1 ALDOA ALDOC APEH APOE ARF4 ARHGAP1 ARHGDIA ARPC1A ARPC3 ATP5MK B2M BCKDHA C3 C5 CACNA2D1 CALR CALU CAP1 CBR1 CCL5 CCL7 CCL8 CCT3 CCT6A CD36 CD40 CD93 CFB CFL1 CHMP4B CKB CKM CMPK1 CNN1 COL1A1 COL1A2 COL5A1 COL6A1 CORO1B COX6B1 COX6C CS CTSB CTSD CXCL10 DBN1 DBNL DCN DDX39B DECR1 DNM1L DPP4 ECH1 EEF1B2 EEF1D EIF4A2 EIF5A2 ENO2 ENO3 EPPK1 EPRS1 ETFA F13A1 F2 F5 FASN FBLN1 FBN2 FDPS FLNC GBE1 GC GDI1 GLO1 GOT1 GRPEL1 HADH HADHA HADHB HAGH HBA1 HLA-DPA1 HSPA9 HSPE1 IDH2 IGF1 IL1A IL1B IMMT ISYNA1 ITIH2 ITPA IVD LAMC1 LAMP2 LDHA LMAN2 LTA4H MDH1 MDH2 MMP14 MMP3 MRPL12 MRPS28 MSN MYBPC3 MYH6 MYH7 MYL2 NDUFA10 NDUFB4 NDUFS4 NDUFS6 NDUFV2 NID1 NID2 NPEPPS NUCB2 P4HB PAFAH1B1 PAPPA PCBP1 PCBP2 PDIA4 PDIA6 PF4 PFKM PFKP PGD PGK1 PGM1 PLAT PLIN3 PMPCB PPIB PRDX1 PRDX2 PRDX3 PRDX4 PRDX5 PRKCSH PROS1 PSAP PTGDS RAB10 RAB11B RAB1A RAB7A RBP4 RCN1 RHOC SEC22B SEC24C SEC31A SERPINC1 SERPINE1 SERPINH1 SGCD SGCG SLC25A13 SLC25A4 SPARC SPRYD4 SRI STIP1 SUCLA2 SUCLG1 SUCLG2 TGFBI THBS1 TIMM13 TIMM9 TIMP1 TKT TMED9 TMSB4X TNF TNFRSF1B TNFSF10 TNNC1 TNNI1 TNNT2 TPI1 TRIM55 UGDH UQCRC1 UQCRC2 UQCRFS1 VCAN VPS29 VWF WARS1 YBX3

Column: 42003_2020_1302_MOESM6_ESM.xlsx-Module_genes_-_Integrated_data-Unnamed_1
Caption: We have used 11**4**  Supplementary Data 4
Genes (188): A2M ACAA2 AHSG AKR1B1 ALB ALDH2 ALDH6A1 ALDOA ALDOC ANXA7 APOE ARHGAP1 ARHGDIA C1QBP C3 C5 CACNA2D1 CALU CAP1 CBR1 CCL5 CCL7 CCL8 CCT3 CCT6A CCT8 CD36 CD93 CFB CFL1 CHCHD3 CKB CKM CKMT2 CMPK1 CNN1 COL1A1 COL1A2 COL4A1 COL5A1 COL6A1 COX6B1 COX6C CS CTSB CTSD CXCL10 DBNL DBT DCN DES DLD DPP4 ECH1 EEF1A2 EEF1B2 EEF1D EIF4A2 ELOC ENO1 ENO3 EPRS1 ETFA F13A1 F2 F5 FABP3 FASN FBLN1 FBN2 FDPS FHL1 FKBP1A FLNC FN1 G6PD GAA GBE1 GC GDI1 GFM1 GLO1 GNS GOT1 GRPEL1 GSTO1 H1-5 HADH HAGH HBA1 HLA-DPA1 HSDL2 HSPE1 IDH2 IGF1 IL1B ISYNA1 ITIH2 ITPA IVD KGD4 LAMC1 LAMP2 LDHA LGALS1 LMAN2 LTA4H MDH1 MDH2 MMP14 MMP3 MRPL12 MSN MYBPC3 MYH4 MYH6 MYH7 NDUFA8 NDUFS6 NDUFV2 NID1 NID2 NPEPPS OGDHL PAFAH1B1 PAPPA PCBP2 PDIA4 PDIA6 PF4 PFKM PFKP PGD PGK1 PGM1 PLAT PMPCB PPIA PPIB PRDX1 PRDX2 PRDX3 PRDX4 PRDX5 PRKAR2B PROS1 PSAP PTGDS RBP4 RHOC RYR2 SEC24C SERPINE1 SERPINH1 SGCD SGCG SHMT2 SP110 SPARC SRI STIP1 SUCLA2 SUCLG1 SUCLG2 TGFBI THBS1 TIMP1 TKT TMED9 TMSB4X TNF TNFRSF1B TNFSF10 TNNC1 TNNI1 TNNT2 TPI1 TPM1 TPM3 TPM4 TUBB6 TUFM TXNIP UGDH VCAN VWF WARS1 ZYX

Column: 42003_2020_1302_MOESM6_ESM.xlsx-Module_genes_-_Integrated_data-Unnamed_2
Caption: We have used 11**4**  Supplementary Data 4
Genes (210): A2M ABAT ACADM ACTN4 AFG3L2 AHSG AK1 AKR1A1 AKR1B1 ALB ALDH1B1 ALDH9A1 ALDOA ANXA1 ANXA11 ANXA2 ANXA7 APEH APOE ARHGDIA ATP5PB B2M BPNT2 C1QBP C3 C4A CALR CALU CBR1 CCL2 CCL5 CCL7 CCL8 CD36 CFB CKB CLIC1 CNN1 COL1A1 COL1A2 COL3A1 COL4A1 COL4A2 COL5A1 COL6A1 COX6B1 COX6C CS CTSB CXCL10 CXCL8 CYB5R3 CYC1 DCN DNM1L EIF3G EIF3I ENO1 ENO3 ETFA FABP3 FBN1 FBN2 FDPS FHL1 FKBP1A FLNC FTL GAA GAPDH GC GDI1 GLO1 GOT1 GPI GPX4 GSR H1-5 HADH HBA1 HLA-DPA1 HLA-DRA HSPA1B HSPE1 HTRA1 IDH2 IGF1 IGFBP7 IL1B IMMT ITIH2 ITIH5 ITPA IVD KRT18 KRT19 KRT8 LAMB1 LAMB2 LAMC1 LAMP2 LDHA LGALS1 LGALS3BP LMAN2 LRP1 MDH2 MFAP5 MMP3 MRPS23 MTHFD1 MYBPC3 MYH6 MYH7 MYL2 MYL7 NAMPT NANS NDUFA5 NDUFA7 NDUFB9 NDUFS6 NEBL NID1 NID2 NIPSNAP2 NOTCH2 NUCB2 OGN P4HB PDHA1 PDHB PDHX PDIA4 PDIA6 PDLIM1 PF4 PFKM PFKP PGD PGK1 PGLS PGM1 PHGDH PMPCB PPIA PPIB PPIF PRDX2 PRDX3 PRDX5 PRELP PRKCSH PRSS23 PSAP PTGDS PTMS RCN1 RDX RHOC S100A11 S100A6 SAMM50 SEC24C SEC31A SELE SFRP4 SGCD SH3GLB1 SHMT2 SMOC2 SOD1 SOD2 SP110 SPARC SRI STMN1 SUCLA2 SUCLG1 SUCLG2 TAGLN2 TALDO1 TGFBI THBS1 TIMP1 TKT TLR3 TMSB4X TNC TNF TNFRSF1B TNFSF10 TNNC1 TNNI1 TNNI3 TNNT2 TPI1 TPM1 TPM2 TPM3 TRIM55 TXNIP UGDH UQCRFS1 UQCRQ VCAN VTN VWF WARS1 WDR1

Column: 42003_2020_1302_MOESM6_ESM.xlsx-Module_genes_-_Integrated_data-Unnamed_3
Caption: We have used 11**4**  Supplementary Data 4
Genes (209): A2M ACADM ACO1 ACTA2 ACTG1 ACTN2 ACTN4 AHSG AK1 AKR1A1 AKR1B1 ALB ALDH1B1 ALDH9A1 ALDOA ALDOC ANXA1 APOE ARHGDIA ATP2A2 C1QBP C3 C4A C5 CALR CALU CAP1 CBR1 CCL2 CCL5 CCL7 CCL8 CD36 CD44 CDH2 CDH5 CFB CFL1 CKB CNN1 COL1A1 COL1A2 COL3A1 COL4A1 COL4A2 COL5A1 COL6A1 CS CTSB CXCL10 CXCL8 CYB5R3 DCN DSP ECH1 ENO1 ENO3 ETFA EZR F2RL2 FABP3 FBN1 FBN2 FDPS FKBP1A FLNC FN1 GAA GAPDH GBE1 GC GDI1 GLG1 GLO1 GOT1 GPI GPX4 GSR H1-5 HADH HADHA HADHB HBA1 HLA-DPA1 HSPA1B HSPA9 HSPE1 IDH2 IDH3A IGF1 IGFBP7 ILK ITIH2 ITIH5 ITM2B ITPA IVD JUP KRT18 KRT8 LAMB1 LAMC1 LAMP2 LDHA LGALS1 LGALS3BP LMAN2 LMNB1 LRP1 LRPAP1 LYPLA1 MDH2 MFAP5 MMP3 MYBPC3 MYH6 MYH7 MYL2 MYL7 NEBL NES NID1 NID2 NIPSNAP2 NOTCH2 NRAP OGN OXCT1 P4HB PCCB PDHA1 PDHB PDHX PDIA4 PDIA6 PDK1 PDLIM1 PDLIM5 PF4 PFKM PFKP PGD PGK1 PGM1 PHGDH PKP2 PLN PMPCB PPIA PPIB PPIF PRDX2 PRDX3 PRDX5 PRELP PRKCSH PRSS23 PTGDS PTMS PYGB RCN1 RDX S100A1 S100A11 S100A6 SEC31A SELE SFRP4 SGCD SHMT2 SMOC2 SOD1 SOD2 SPARC SPTAN1 SRI STMN1 SUCLA2 SUCLG1 SUCLG2 TALDO1 TGFBI THBS1 TIMP1 TKT TLN1 TMOD1 TMSB10 TMSB4X TNC TNF TNFRSF1B TNFSF10 TNNC1 TNNI1 TNNI3 TNNT2 TPI1 TPM1 TPM2 TPM3 TPM4 TRIM55 UGDH VCAN VTN VWF WARS1 WDR1

Column: 42003_2020_1302_MOESM6_ESM.xlsx-Module_genes_-_Integrated_data-Unnamed_4
Caption: We have used 11**4**  Supplementary Data 4
Genes (172): A2M ACAA1 ACAA2 ACADM ACAT1 ACO2 ACTA2 AFG3L2 AHSG AIMP1 AK1 AKR1B1 ALB ALDOA ALDOC ANP32A ANXA2 APOB ATP5F1D ATP5F1E ATP5PD C3 C4A C4B CALR CALU CANX CAP1 CASQ2 CCL2 CCL5 CCL7 CCL8 CD36 CD93 CFB CFL1 CKB CKM CKMT2 CNN1 COL18A1 COL1A1 COL1A2 COL3A1 COL4A1 COL4A2 COL5A1 COPB2 COPG1 COX4I1 COX5B COX6B1 COX6C COX7A2 CS CSRP3 CTSB CXCL10 DARS1 DCN DECR1 DLAT DLST DSTN EEF1A2 EEF1B2 EEF1D EIF5A2 ENO2 ENO3 EREG ETFB F13A1 F2 FBN2 FH FLNC FN1 GOT1 HADHA HADHB HBA1 HK1 HSPA9 HSPE1 IARS2 IDH2 IDH3A IGF1 IGF2 IGFBP7 IL1B IMMT LGALS1 LGALS3BP LPL LRPPRC LTBP1 MFAP5 MMP1 MMP10 MMP3 MSN MYBPC3 MYH6 MYH7 MYL2 MYL6 MYL7 MYOM1 MYOZ2 NDUFA10 NDUFS6 NDUFS8 NEBL NID1 NID2 NPEPPS OXCT1 P4HB PCBP1 PDHA1 PDHB PDIA4 PDLIM1 PDLIM5 PEBP1 PF4 PGK1 PGM1 PGR PHB1 PHB2 PPIB PRELP PRKCSH PTGDS PVR SCP2 SEC31A SERPINE1 SGCD SGCG SLC25A3 SPARC STMN1 SUCLA2 SUCLG1 TCAP TGFBI THBS1 TIMP1 TMSB4X TNC TNNC1 TNNI1 TNNT2 TPI1 TPM1 TPM2 TPM3 TRIM63 TTN TUBB6 TUFM UBE2C UQCRC2 UQCRFS1 VCAN VTN VWF

Column: 42003_2020_1302_MOESM6_ESM.xlsx-Module_genes_-_Integrated_data-Unnamed_5
Caption: We have used 11**4**  Supplementary Data 4
Genes (173): A2M ACAA1 ACAA2 ACADM ACAT1 ACO2 ACP2 ACTA2 ACTC1 ACTG1 ACTN2 AFG3L2 AHSG AK1 AK2 AKR1B1 ALB ALDOA ALDOC APOB ATP1A1 ATP2B4 ATP5PD ATP5PO C3 C4A C4B CALR CALU CANX CAP1 CASQ2 CCL2 CCL5 CCL7 CCL8 CD36 CD93 CFB CFL1 CKB CKM CKMT2 CNN1 COL1A1 COL1A2 COL3A1 COL5A1 COX4I1 COX5B COX6B1 COX6C COX7A2 CS CSRP3 CTSB CXCL10 DCN DECR1 DLAT DLST DMD DSTN DTNA ENO2 ENO3 EREG ETFB F13A1 F2 FBN2 FH FHL2 FKBP1A FLNC FN1 GOT1 HBA1 HK1 HSPA9 HSPE1 IARS2 IDH2 IDH3A IGF1 IGF2 IGFBP7 IL1B IMMT LAMA5 LAMC1 LDHA LGALS1 LGALS3BP LPL LTBP1 MFAP5 MMP1 MMP10 MMP3 MPV17 MSN MYBPC3 MYH6 MYH7 MYL2 MYL7 MYOM1 MYOM2 NDUFA10 NDUFS6 NEBL NID1 NID2 NPEPPS OXCT1 PDHA1 PDHB PDIA4 PDLIM1 PDLIM5 PEBP1 PF4 PGK1 PGM1 PHB1 PHB2 PPIB PRELP PRKCSH PTGDS PVR RASSF5 RYR2 SCN5A SDHA SEC31A SERPINE1 SGCD SGCG SLC25A3 SNTA1 SPARC SSBP1 STMN1 SUCLA2 SUCLG1 SYNE1 TCAP TGFBI THBS1 TIMP1 TMSB4X TNC TNNC1 TNNI1 TNNT2 TPI1 TPM1 TPM2 TPM3 TRIM63 TTN TUBB3 TUBB6 TUFM UBE2C UQCRC2 UQCRFS1 USP28 VCAN VTN VWF

Column: 42003_2020_1302_MOESM6_ESM.xlsx-Module_genes_-_Integrated_data-Unnamed_6
Caption: We have used 11**4**  Supplementary Data 4
Genes (115): ACAT1 ACTN2 ACTN4 AFG3L2 AHNAK AHSG ALB ALDOC ANXA7 ARHGDIA ATP6V0D1 B2M C1QBP C4A CCN2 CKB CKM CKMT2 COL4A2 COX5A COX6B1 CTSB DCN DCTN2 DDOST DMPK ETFA FBLN1 FBN1 FBN2 GBE1 GBP2 GDI1 GPI GSTO1 HADH HBA1 HBD HGF HOXA2 HOXD8 HSP90B1 HSPE1 IDH2 IGFBP5 IMPA1 IVD KRT6A LAMA4 LAMA5 LAMC1 LDHAL6A LGALS1 LGALS3BP LTBP1 MDH1 MYH6 MYL7 NANS NCAM1 NDUFS8 NDUFV1 NDUFV2 NID1 NID2 P4HA1 P4HA2 P4HB PDHB PDHX PDIA6 PDK1 PDYN PGD PGK1 PGM1 PPIB PRDX2 PSAP PSMC4 PSMD4 PSME1 PSME2 RACK1 RPL17 RPL26 RPS12 RPS23 RPS27A S100A10 SAA1 SDHB SEC22B SERPINE2 SHMT2 SLC25A41 SPARC SPTB SUCLA2 SVIL TGFB3 TGFBI TMED9 TMSB4X TNC TNNT2 TPI1 TPM1 TPM3 TUBA1C TXN TXNRD1 UCHL1 UGDH UQCRH

Column: 42003_2020_1302_MOESM6_ESM.xlsx-Module_genes_-_Integrated_data-Unnamed_7
Caption: We have used 11**4**  Supplementary Data 4
Genes (130): A2M ACAT1 ACLY ACTA2 ACTN2 AFG3L2 AHSG AK1 AK2 ALB ALDOC ANXA7 ARF4 ARHGDIA ATP6V0D1 B2M C1QBP C4A CCN2 CHMP4B CKB CKM CKMT2 COL4A2 COX5A COX6B1 CTSB DCN DDOST DMPK EDNRA ETFA EWSR1 EZR F2R FBLN1 FBN1 FBN2 FOXD4L6 G6PD GBE1 GBP2 GDI1 GNAI2 GPI GSTO1 HADH HGF HK1 HOXA2 HOXD8 HSD11B1 HSP90B1 HSPE1 HYOU1 IDH1 IDH2 IGF2 IGFBP4 IGFBP5 IMPA1 IVD LAMA4 LAMA5 LAMC1 LDHA LDHAL6A LEP LTBP1 MDH1 MYH6 MYL7 NANS NCAM1 NDUFS8 NDUFV1 NDUFV2 NID2 NIPSNAP2 NOS1 PDHB PDHX PDYN PFKM PGD PGK1 PGM1 PPIB PRDX2 PSAP PSME1 PSME3IP1 RANBP1 RASSF5 RDX RPL17 RPL26 RPS12 RPS23 RPS27A S100A10 SAA1 SCMH1 SDHB SERPINE2 SHMT2 SLC25A41 SUCLA2 TGFB3 TGFBI TMED9 TMSB4X TNC TNNI1 TNNT2 TPI1 TPM1 TPM3 TPT1 TRAF1 TUBA1A TUBA1C TUBB2A TXN TXNRD1 UCHL1 UGDH UQCRH WARS1 XRCC5
